Paper: PMC8738147
Gene lists read by software from the paper's tables and supplementary files (Rummagene). Names were converted to human gene symbols, whatever the organism studied; row order is not kept.

Column: v1.xml-Table_1-Type
Genes (27): ALOX15B, BST2, CCL22, CCR1, CCR7, CD14, CD276, CDKN2A, CMKLR1, CRTAM, CSF2RB, CXCL1, CXCL13, CXCL8, CXCR4, GNLY, GZMA, HGF, IFIT2, IL2RB, KLRF1, NCF1, PECAM1, S100A8, S100A9, TBX21, TWIST1
